Paper: PMC11655926
Gene lists read by software from the paper's tables and supplementary files (Rummagene). Names were converted to human gene symbols, whatever the organism studied; row order is not kept.

Column: 12672_2024_Article_1640.nxml-Table_2-Gene
Genes (6): CTNNB1, EGFR, KRAS, MET, PIK3CA, TP53

Column: 12672_2024_Article_1640.nxml-Table_3-Gene
Genes (5): EGFR, KRAS, PIK3CA, SERPINB3, TP53

Column: 12672_2024_1640_MOESM1_ESM.docx-0-Gene
Genes (6): BRAF, CTNNB1, EGFR, KRAS, PTEN, TP53

Column: 12672_2024_1640_MOESM1_ESM.docx-1-Gene
Genes (10): BRCA2, CHEK2, GNAS, MET, PALB2, PIK3CA, PTEN, RET, STK11, TP53
